Paper: PMC11797053
Source: Rummagene, which extracts columns of genes from supplementary tables. Genes are given as human symbols even where the study used another organism, and not in the table's order.

Column: evaf008.nxml-Table_1-Gene_names_in_humans
Genes (21): RPS21 SSU72 OR52L1 OR4C6 OR52D1 COX6B1 SLC7A13 HNRNPA3 OR5AL1 OR51Q1 COXFA4 OR13F1 C4BPA OST4 RPS2 OR6C4 OR4C3 CES1 TAS2R16 OR51C1 HMGN2
